Gene lists read by software from the paper's tables and supplementary files (Rummagene). Names were converted to human gene symbols, whatever the organism studied; row order is not kept.

Genes (774): ZBTB25, AP3B1, CTNNA1, SMARCC1, HIPK3, PEX5L, LITAF, GARRE1, TBC1D20, KCNN3, TMEM184B, MFAP3L, CLDN12, YTHDF1, CUX1, DIRAS1, SV2A, NUP37, MDM2, ABAT, TCF20, TOMM20, IPCEF1, ABCC12, C1orf52, AP1G1, ELAVL2, ZDHHC7, G3BP1, ESRRA, ZNF677, NEGR1, PLK1, TNFAIP3, ADD1, ECHS1, ZFP36L1, CDC73, UBC, RAB39B, AKR7A2, PIGA, RACGAP1, UBE2G2, DUSP3, QTMAN, MATCAP2, EIF4A1, USP1, ELK4, TRIM23, PDE4B, SLC25A36, ZNF678, FBXO11, MAPKAPK3, ENPP5, REST, DFFB, RETREG2, FZD8, DNAJC27, TIMELESS, COX19, PRCP, MESD, RPL13, HNRNPUL2, DEPDC5, BLOC1S5, EPB41L1, MAP4, DCUN1D4, GMNN, MKLN1, CCNC, PXN, PARVB, MIER3, USP47, FBL, STS, PLEKHA1, EMP2, SNAP47, CSNK1A1, SLC1A5, GOLGA8B, HSPA8, SMIM13, PDPK1, RIPK1, KCNJ10, DZIP1, TTPAL, ELL, CORO2A, NR2F2, GNAQ, LEPROT, MXI1, OPTN, WBP1L, CNOT6, ARX, TET2, FOXJ3, BTG2, FAT1, GAS1, SP1, EFCAB14, ARHGAP5, PEX5, RPS18, C5orf34, ACSL4, DCP2, RPRD2, FZD3, SIK1, RBM28, LRRC8C, TNRC6A, ABCG2, IFT20, RO60, FOXP1, AP4S1, TMEM200C, UCHL1, R3HDM2, PDE3A, DCK, PHIP, PANK2, UBE2T, SMAD2, GPR137C, QKI, RELA, TPP1, SUPT7L, AGO4, ERLIN1, URI1, CUL3, MSL3, SDE2, CDK6, METTL8, PPP2R2C, EPB41L3, SMAD4, AP2B1, EIF5A2, DCTN6, RPP25, SRSF2, PPP1R11, MAP2K4, ZNF654, ELOVL6, RPL18A, CASP2, CAMK2D, ETNK1, PRDM2, RNF149, RORB, YIPF6, DGKB, EPHA7, MYO6, ZNF160, FHIP2A, CEP78, MED17, ALG1, TMEM242, SIAH1, TCIM, TUBB2A, DGKH, CCNT1, PGM3, NUP155, RRAGB, GNAI3, GFOD2, PIPOX, ARMC8, MED28, RASSF4, NLK, FOXO4, TNRC6C, UBB, DSC2, NUCKS1, IFNAR2, SLC9A6, FLVCR1, DLC1, RGMB, WDR77, KRAS, DUSP12, TCF7L2, GTF2H1, MIDN, NACA, BRI3BP, PTOV1, TMEM185B, KDELR2, PNMA1, TIMM8A, CLDN1, ZC3H12C, RRP15, BASP1, AHNAK, TFAM, GPR107, ARL1, TRAM2, SGPP1, SCLY, RFC5, BACH2, GAN, HSP90AB1, PLSCR1, TMEM68, ZNF850, HIPK2, FAM8A1, ARF3, SLC2A3, PPP1CC, CD226, MAGED1, MGP, KIAA1958, RPLP1, GADD45A, MTF1, CCDC158, GOLGA8A, BEND4, CHSY1, USP49, SCCPDH, BPNT2, VPS4A, AGPAT5, COX6B1, NSD3, SLC30A4, OSBPL8, GLB1, ANKRD10, ZFYVE27, ZNF264, TAS2R50, NXN, PDGFRA, DPF2, SPATA13, LIN7C, MAP3K2, NUP42, NCOA7, ADAM9, ZNF780B, CYGB, UBN2, CDK2, VEZF1, TMEM181, HDIP1, INCENP, NDC1, IL11RA, DNAJB14, SGIP1, PISD, CNIH4, ZFP36L2, SOD2, OXR1, NIBAN1, PNRC1, PIAS1, RBM14, ANKH, NSL1, HTR7, YWHAZ, TXNRD1, PAPSS2, PMP22, ATXN3, FNIP2, ZNF614, SLC16A1, ZBTB10, CCDC28A, TRIM71, MBNL1, LRATD2, MPV17, MDC1, TOMM70, DDX3X, ZNF284, RPL18, RBBP7, NUS1, IGSF3, ELL2, TM4SF1, COIL, NDST1, DOK4, MTO1, MAX, EEF1D, TM9SF1, PLEKHG2, RCAN2, NUDT19, GSKIP, FEM1B, NACC2, CERS6, GAS7, RRN3, PMAIP1, FCHSD2, YDJC, MED4, RAB6B, CDC37, HIF1A, PLCXD3, NABP1, PPARGC1B, SIRT1, HIF1AN, PPTC7, ZNF219, FDXR, TRIP10, EXOC5, COQ7, BTF3L4, RBM12B, CRIM1, ST3GAL1, ZC3H11A, MEX3D, ISY1, PPWD1, APBB2, OPA1, PAIP2B, PACRGL, RAB26, GIGYF1, SBNO1, MAZ, ZNF404, TNKS2, MAT2A, ZNF24, NAPB, PGK1, DAP, RASA1, ITGB8, ATOSA, PLXNC1, AGAP1, ZC3HAV1, PTPN4, POU2F1, HLCS, SSR3, ATM, LRRC58, C15orf61, LRP12, GLRA2, ZNF706, WDFY2, NHLRC2, FAXC, HYOU1, ACSL3, RSPRY1, TBL1XR1, NARF, CD164, HYCC2, ZNF502, LIFR, COPA, MTHFD2, DEK, MAP3K13, KDM1A, SP3, CNTF, SNAP25, ABI2, VAT1L, CHML, ABCA9, SKIC3, CISD1, HNRNPA0, MEMO1, INTS4, ARL4C, SLC38A1, DGAT2, ENAH, SAP30L, PTAR1, PTCD3, GDF7, GLIPR1, TASOR, RHOC, THBS1, CPLX1, NBN, ICAM1, ZNF780A, TAPBP, OCA2, ARHGAP29, DDX17, CHCHD7, IRAG2, CREBRF, SEC11A, SLC36A4, SRSF10, DHRS7, HELLS, BEND6, HERPUD1, U2AF1, SDAD1, STRIP2, VAT1, SLC1A1, TSPAN13, VMP1, UBR3, C1RL, GNG12, PCGF5, MAPK8, KAT7, SGPL1, ZFP64, ZNF451, AMDHD2, CHD7, ENY2, PHAF1, CUL2, LZIC, CEBPB, SREK1, MTA1, ZXDA, PHF13, ANKRD13C, KCNMB4, GEMIN6, TMBIM6, TUBA1B, CNOT12, EIF4B, STC2, TAS2R5, LPGAT1, WDR17, PABIR2, CASP3, SRSF11, DUSP16, RBM4B, ADAMTS9, CAND1, XIAP, HMGCL, SELENOS, CCSAP, KIAA0232, WEE1, SH3BP4, BLOC1S6, PIM1, USP22, BTBD19, PPP2CB, TRIM11, SLC4A7, YTHDF2, NRAS, HADHA, REPS1, TGIF2, SCD, SLC3A2, GSPT1, HNRNPUL1, HK1, RPS6KA3, IL6ST, DDI2, CD44, UHMK1, AIRIM, BRWD1, EEF1A1, AGO1, PAPOLG, ABCC5, SF1, ADD3, RAB3GAP1, OCIAD1, ZNF207, SLC25A46, SLC2A13, C2CD5, PRDX1, PRRX1, TUBB, SERPINE1, LDHA, FAM89A, TBC1D9, CEP15, MAP3K7, AVL9, NCAPG2, NRDC, PRKAA1, MED13, NR2F6, IARS1, UGCG, ATXN7L3B, NLGN1, SS18, CMTM4, IMPA1, PGPEP1, SERTAD2, SOD1, CHTF8, KLF6, RSBN1L, TNC, DNAJC16, NCBP2, NDRG4, PAM, NR6A1, HSDL1, FAM168B, IKZF2, PCGF3, HNRNPH3, KLF11, FSCN1, AGFG1, PLEKHA3, NAA50, PRICKLE2, ZFYVE9, TET1, TAOK1, TEX261, RHOB, PEDS1, RPS23, RBM26, NPTN, IPO7, FBXW11, TPT1, TXNIP, TOP2B, MMGT1, MCL1, APPL1, ZNG1A, RPS14, IREB2, YWHAG, CAST, FZD6, FGF14, POLR3H, SAMTOR, SGMS2, CPEB4, STAM2, ELP2, ILF2, PRDX4, TPD52L2, SGTA, ELMOD1, RANGAP1, MED10, PPP4R3B, MAOB, ATAD2B, RAB21, EIF1AX, CD274, RORA, FOXP2, TRAPPC2, TRA2B, SESN3, CDC42BPA, HNRNPA2B1, RFT1, CCDC71L, NPC1, MAP3K21, ARGLU1, G6PC3, HMGB2, RLIM, PANK3, PMEPA1, ZNF766, PRRC1, IQSEC2, MFSD6, WDR7, SEMA7A, MTMR9, CTDSPL2, SYT1, ANO6, HNRNPH1, RFWD3, EIF3K, ARFGEF1, CD59, SINHCAF, TOMM34, GRK6, MSL2, C8orf58, MITF, SLC25A12, MRFAP1, SLC35F5, LBR, KHNYN, SYT9, SPINT2, FGF13, B3GNT2, KIFAP3, TLR4, PHTF2, POLR2D, NDUFS1, SACM1L, CD109, RAB30, LDAF1, S100A11, OLA1, ATAD2, POPDC1, ID4, CALM2, TBC1D8, RSU1, KLHL9, MEF2C, ASB8, ZMAT3, ZNF217, CD276, SSBP2, SAMD1, LMO4, VSIG10, METTL16, KPNA4, PFKFB3, LRPAP1, SEPHS2, CEBPD, LRP11, PHF10, TSC22D3, SERP1, PDK3, SF3B1, LENG8, COA4, SPIRE1, NPFFR1, ZNF845, KIF1C, TACC1, DENND5B, RACK1, COL4A1, TMED10, HAT1, CDC50A, WDR19, G2E3, ETHE1, ZSCAN9, GTF3C4, SMARCA5, KIAA1191, ENTPD1, AP1S3, SYT4, STRBP, RAB11FIP1, UBE2B, TIMM50, SERTAD4, TUT4, MTPAP, FAM114A2, ITGB5, DCAF4, TSR1, CALM1, ARG2, CMAS, C9orf40, SRP9, PDE4C, ANKS1B, APPBP2, WASF2, CSNK2A1, PICALM, ACTR2, AMACR, TLK1, OSBPL11, PRKD1, SESN1, CS, NDFIP1, NEDD9, RNF170, PRC1, PLCG1
Column: Data_Sheet_1.XLSX-miRNA_sponge_interactions-Unnamed_2
Caption: from Brodmann Area 4/6, Brodmann Area 38, Brodmann Area 7, and Brodmann Area 17 (**Supplementary Table S1**)  Click here for additional data file

Paper: PMC9650411
